Paper: PMC8159647
Source: Rummagene, which extracts columns of genes from supplementary tables. Genes are given as human symbols even where the study used another organism, and not in the table's order.

Column: CRIE2021-5551203.nxml--Genetic_mutation
Caption: performed, assessing for eight known genetic mutations responsible for familial forms of primary hyperparathyroidism (**Table 2**)  Genetic mutations assessedMEN1CDC73CDKN1ACDKN1BRETAP2S1CASRGCM2
Genes (8): CDKN1A, GCM2, MEN1, CASR, RET, AP2S1, CDKN1B, CDC73
